Gene lists read by software from the paper's tables and supplementary files (Rummagene). Names were converted to human gene symbols, whatever the organism studied; row order is not kept.

Genes (15): IL10 CXCL10 CCL2 CCL5 IL3 IL5 IL6 IL2 IL4 IL7 IL15 IL13 CCL3 CCL11 VEGFA
Column: ehp0115-001325.nxml--Unnamed_0

Paper: PMC1964888
